Paper: PMC12505739
Gene lists read by software from the paper's tables and supplementary files (Rummagene). Names were converted to human gene symbols, whatever the organism studied; row order is not kept.

Column: 12891_2025_Article_9105.nxml-Table_2-Gene
Genes (6): MKX, GLS, GAPDH, SCX, IL6, CDKN2A
